Source: Rummagene, which extracts columns of genes from supplementary tables. Genes are given as human symbols even where the study used another organism, and not in the table's order.

Genes (14): AKT1, BMAL1, CLOCK, CRY1, CRY2, GAPDH, IRS1, IRS2, JAK2, PER1, PER2, POMC, SOCS3, STAT3
Column: fnins-14-00909.nxml--Gene
Caption: POMC, BMAL1, CLOCK, CRY1, CRY2, PER1, and PER2, the specific primer pairs detailed in **Table 1**  Oligonucleotide sequences used for real-time RT-PCRLepRbJAK2STAT3POMCSOCS3IRS1IRS2PI3KAKTmTORFoxO1CLOCKBMAL1CRY1CRY2PER1PER2GAPDH

Paper: PMC7507490
